Paper: PMC5377940
Gene lists read by software from the paper's tables and supplementary files (Rummagene). Names were converted to human gene symbols, whatever the organism studied; row order is not kept.

Column: srep45714.nxml--Symbol
Caption: new ones were predicted. The gene symbols and network features can be found in **Table 3**  The 32 predicted DNA repair genesTOP3APRIM1FAN1PIF1DNA2MCPH1TP53BP1BRIP1DMC1CHD1LCLSPNPOLA1APITD1WDR76APLFHLTFWRNIP1GTF2H2C/GTF2H2C_2RPA4FAAP100CHAF1BBARD1STRA13CLK2CHTF18FSCN1RFWD3PRIM2RNASEH2ATERF2IPASF1ARMI1
Genes (29): APLF, ASF1A, BARD1, BRIP1, CHAF1B, CHD1L, CHTF18, CLK2, CLSPN, DMC1, DNA2, FAAP100, FAN1, FSCN1, HLTF, MCPH1, PIF1, POLA1, PRIM1, PRIM2, RFWD3, RMI1, RNASEH2A, RPA4, TERF2IP, TOP3A, TP53BP1, WDR76, WRNIP1
